Paper: PMC9572659
Source: Rummagene, which extracts columns of genes from supplementary tables. Genes are given as human symbols even where the study used another organism, and not in the table's order.

Column: nutrients-14-04206.nxml--ID
Caption: was only significantly upregulated in the HFD+EA+BC2000 group (p < 0.05), as shown in **Table 3**  Insulin-signaling gene expressionPPARGPIK3CAPIK3CBPIK3R1AKT1AKT3mTOR
Genes (6): PIK3CA PIK3R1 PPARG AKT3 AKT1 PIK3CB
